Paper: PMC5346251 (part 3 of 3)
Source: Rummagene, which extracts columns of genes from supplementary tables. Genes are given as human symbols even where the study used another organism, and not in the table's order.

Column: 13075_2017_1263_MOESM1_ESM.xlsx-Lincs_Signatures-Unnamed_21
Genes (194): UCN, CUTA, CHAC1, ESR2, C2CD2L, NR1I2, UPP1, LYPLA2, MOSPD1, SORCS3, TBC1D2B, KIR2DL2, ZNF692, WDR77, CPSF4, PCMT1, SLC1A7, PSMD11, HSD17B14, RGS4, HMGN3, LAMA3, ACYP2, P2RY13, GADD45G, ATP5F1E, CYTL1, PPP2R2B, DDRGK1, MOGS, GPA33, TMED3, PITX1, RPS6KA4, SMYD5, MARCHF2, FABP7, S100A13, USP6, CABIN1, GPAA1, DHRS7B, HGF, KCNE1, AGMAT, ATP6V0E2, SAMD4A, SIRT7, PCBD1, NAGK, GPT, MR1, CPN1, CAPNS1, ANP32A, YIPF2, IRGC, OAS1, IFIT5, HTR1E, COL10A1, DMAC2, RCC1L, NEU1, SHH, CRYBA2, TRANK1, TRIL, P2RX1, HEXA, CCDC88C, CACNA1H, GOLGA3, GTF3C2, CTH, B4GALT4, IPO13, TMEM214, GLP2R, HHAT, UTP18, PDE6G, SCARB1, ZMYND10, INHBB, MICAL1, LY6E, SPON2, TPO, CNBP, ABCC10, TREM2, PDE8A, PROS1, DES, DZIP1, ACOT13, NDUFA1, HOXA2, EFNB2, TSPAN32, CALM3, C7, FHIT, FXYD6, STIMATE, VAT1, SLC17A9, PROC, TRIM22, MTMR14, ITGAX, TLE2, PLCD1, OSBPL2, ARF3, PRKD1, HEG1, PSMD3, ACTA2, FAT1, XAF1, CD6, LY96, IL12A, MTMR7, DPEP2, PEBP1, TNN, TLE5, GMPR, SPICE1, SLC31A1, ADH1B, TUBG1, UBE2D1, LGALS3BP, KLHL36, CA11, STAT5A, GSTT2, PLAAT4, FAM8A1, DDB2, SLC12A9, KALRN, SLC12A4, SRPK3, PARP16, UQCRC2, C9, CD5L, EGFL7, REC8, STAP1, ALDH3A2, LOX, STUB1, PTCRA, KCNJ5, GPRASP3, CAPN5, SGSM3, P2RX7, VPS39, MEGF8, KLC2, PLA2G1B, COG4, CXCR1, DNAJC4, NEK11, MZT2A, GSTM4, CLCNKB, COPZ1, NTAN1, SLC47A1, SPSB1, BOLA1, XPNPEP2, FRG1, THY1, RNF187, CCT6B, H2BC15, AMZ2, ABAT, MPV17, APOBEC3F, UCHL1, SYNGR1, SLC6A12, DGCR6L

Column: 13075_2017_1263_MOESM1_ESM.xlsx-Lincs_Signatures-Unnamed_22
Genes (284): CD1E, IRS4, PKIA, POLE, FBXL4, CNGA1, ZFX, HNRNPH3, HCLS1, SLC1A2, RAB35, ADSS2, RRM1, NUP54, CNTRL, SUZ12, CYP2C18, GSTT4, AZIN1, KCNS1, TSN, EMCN, NME7, IPO8, DDX39A, FRYL, GPR37L1, FBN2, THBD, DRD3, FUT7, UGT2B28, PEX26, COPS3, FOXC1, PCID2, SLCO1B1, UBP1, MSH6, MAPRE1, SHCBP1, LY6G6C, INSIG1, PARD6B, CAPZA2, DKK2, PGAP1, C1GALT1C1, CUX1, PID1, H4C13, IKZF5, DTL, CSTF2T, COQ2, SLC16A10, S100A14, BACH1, CD1C, UCK2, WNT3, NFKB1, SF3A2, MT4, H4C3, HSP90B1, ZNF614, ZEB1, HUS1, GOLM1, NSD2, DOCK10, PAXIP1, GNAI3, AFG2B, SERPINE1, PYCR3, UBA5, TRIM9, UNC119B, HP1BP3, NOL11, CDK17, FOSL1, TTC27, VGF, MAGEA4, DDR2, NRP1, PIGN, DYNC1LI1, TENT5C, ARVCF, OXSR1, MAP2K7, AKAP8, ARHGAP6, TECTA, CASP10, YY1, ACTL7B, TRMT5, DNMT1, OXCT1, PNLIP, MED17, TFR2, ARMC1, ARHGAP19, SEPHS1, MRPS31, TBPL1, POLD2, TTF2, DNAI1, PICALM, GGT5, ILF3, P3H2, TLE4, CPSF6, PIK3R5, ODF2, ATP8B4, LMF1, URB2, DDIT4, CCR4, PLPBP, IL25, OTUD7B, ZNF768, BMI1, GCNT1, DEK, RO60, BRS3, PCNT, WRNIP1, CAMK1G, NCAPD2, ABT1, PAPSS2, CSE1L, FNDC3B, LTN1, MTMR9, FMR1, QKI, MERTK, CARD9, CASS4, SYNE2, KCTD12, AP4S1, TLR1, CD70, IRX4, HNRNPD, CBFB, EDEM1, UBE2D2, RHEB, ARHGAP5, PLAAT2, ALOX5, CEP152, MDM4, GP2, USP4, PDZD8, SPOCK2, SMC2, RAB31, H2AZ2, DPF1, SUCLG2, PCDHB13, PRMT3, CDC6, ZGPAT, GPR183, SP2, BIN3, TOB2, CHP2, DET1, ZNF587, DKC1, DHX29, TOE1, EFHD2, CDH22, NUP37, ZBTB7B, PRMT5, NAV3, EPB41L3, USP13, CCN6, ALX1, SEC24D, HIC1, KIAA0408, NAB1, GNAL, ULBP1, ARNT2, QSOX1, HBEGF, EFNA3, YWHAH, CCL24, NEMP1, NCAPD3, CLEC5A, RND3, HNRNPF, EFEMP1, THAP10, ZNF281, EXOSC2, ELL2, FLT3, CELA2B, SAXO6, ANXA3, HSPA2, TCF20, RAB8B, PLA2G2A, OR1A1, TRA2B, NSMAF, ZNF432, MATN4, MYBL2, NR4A2, RAC1, GPR6, WDR48, RAB14, TEX10, NETO2, FILIP1L, GABRA6, NCAN, DLK2, ATAD2B, UBE3A, TCN1, NEK9, LMNB2, ZMYM3, TROAP, MTREX, TDP1, OSM, SREBF2, NUP98, CAMSAP2, TGFBI, MAGI2, HNMT, GNB2, CXCR5, AGTR2, TULP1, ZNF160, XYLT1, NPR2, CSNK1G3, SCYL2, ATF7IP2, ZNF41, TSR1, NOL7, ITK, G6PC1, DCAF17, MMP2, FCN1, PTCH2, CPSF7

Column: 13075_2017_1263_MOESM1_ESM.xlsx-Lincs_Signatures-Unnamed_23
Genes (290): MOCOS, SLC25A23, SPTLC2, BPNT2, SAMD9, SQOR, NAT8, RBX1, WWP2, DYNLL1, CDS2, ATG13, MAGEA3, SIGLEC1, RIGI, RNF170, ABCD2, ALDOA, KLK3, BBIP1, ABO, NTNG1, TSPO, APOL6, KLRK1, TLR7, SLC29A2, BPNT1, PRL, LAMC3, KRT17, NPVF, GNAT2, FRMPD1, DYNLT1, NIPAL3, ARMC9, IL10RB, NDOR1, PHF20L1, SFT2D2, BRD4, ADO, CSNK1G2, INSR, CSRNP3, SLC2A4, PUDP, HSPA1L, RINT1, RBP3, RBMS1, CXCR1, EMP1, MYO1A, DEFB1, ADAM29, ALPG, COQ2, CEACAM1, AP4E1, NDUFAF1, IFT74, TDRD7, ADGRL1, PLXNC1, GALNT10, TRAPPC8, RANBP17, TYMP, OSTF1, ARID1A, ALOX12B, MAGEH1, MTMR9, C3AR1, MPO, TOGARAM1, HCRTR2, ASL, CEMP1, PIK3CG, ATP8B4, MOB3B, RNASE2, LILRA5, ECE1, EMP3, POLDIP2, SSR3, ZNF440, CLGN, RAB36, PPP1R10, ITIH1, QRSL1, UBFD1, CCND3, BCL11A, BLNK, HERC6, HAPLN2, CEMIP2, SSPN, B4GALT4, ARHGDIG, NPL, BCHE, FOXP3, RBPMS, ZNF532, MOB1A, MYO10, UBE2Z, MIA, MT1F, LIG4, OLFML2A, TMPO, CYSLTR2, IFI30, LIFR, ZNF160, CNIH4, KCNJ16, IFI27, LILRB2, AIM2, ABHD2, CFH, KIAA0040, RAB11FIP1, RNASE1, WDR7, POT1, YIPF6, PYGB, AURKC, PSMB8, TMEM59L, CERT1, FKBP10, RPA4, RNF144A, STX3, TRIM25, MEF2C, ATF6, GABRE, MRPL42, IFI35, SYNM, CREB5, SERPINA4, PDCD10, SHMT1, GPBP1L1, CASP5, ATP6V0E1, CUEDC1, HMGCR, HESX1, IGF2R, GALK2, KDM4C, VIM, GRN, SLC6A20, GCAT, TMEM143, PRSS1, IKZF1, SLC31A2, TOP3A, CTSD, CCL8, CCDC90B, SFTPD, MAPKBP1, CASP7, C1GALT1C1, LMTK1, NLK, ZNF302, SYN2, TREH, PLEKHH3, CASP6, ADAP2, SP110, CKAP4, PBK, PPP1R1A, METTL4, ANP32E, ENOSF1, MAN1A2, ATP6V1C1, EGR2, CPEB3, CCDC28A, DUSP6, SPEG, SPG21, PIK3C2A, BTN3A1, SNTB2, BCL10, CCL2, EFNB2, UBE2A, RNF5, CDC42EP2, USP18, GNRHR, ATP8B1, STK39, LHFPL2, TUBD1, IRF7, CCL7, PANX1, SELPLG, ZNF236, CD300C, PIGF, LBP, WSB1, KCNQ3, SLC16A3, CDK13, STX12, RNASE3, CCR1, SLC10A2, OGDH, DGUOK, LRP12, MTHFD2, PRPH, PCDH9, CPSF6, ACSL3, CCL17, NAGK, YME1L1, CEP350, FANCI, MOSPD2, TRPM6, GCKR, MATN3, SIGLEC7, EPHB2, EIF2AK2, S100A11, MCL1, GLG1, GC, ICA1, MPRIP, GLUL, RETREG1, TOR1A, PRM2, TTI1, CHMP5, UPP1, FPR2, PEF1, RNASEL, P2RY13, RGL1, TMEM184C, SNX19, CD300A, ANKRD17, SDF2, NOP10, RRM1, SLC22A14, FNTB, PIP, TLN2, ADCY7, MX2, LGALS2, ETNK1, IGFBP2, ALAD

Column: 13075_2017_1263_MOESM1_ESM.xlsx-Lincs_Signatures-Unnamed_24
Genes (262): BRPF1, ANKRD6, TRMT2B, TCTN1, GADD45B, FOLR2, SGCG, CCNB1IP1, RPL23A, HAUS7, ILKAP, LY86, MAPK8IP1, ZNF385D, POU6F2, HMGA2, NELL2, RNFT2, STARD5, CGA, CEBPB, MSL2, PMM1, TBC1D22A, LILRA3, PMF1, RYR1, USP9Y, PFKFB2, RPL12, MAGEA10, MOSPD3, PLCB1, RBKS, ART1, PRKN, HGS, ARHGEF38, RAB27B, DDX49, CD244, PPBP, CHMP3, CHCHD3, MYT1, KCNA5, NSG2, MRPS2, SRRM1, ZGPAT, H2BC9, KCNK3, IFRD2, IRAK1, AFG2B, RUNX2, TUBB, PIGP, SERPINC1, CCN2, SERPINA5, EIF3L, BDKRB2, STARD3, GOLM1, MYH1, EDEM3, CST8, CDC14A, ATRNL1, RASA4, SLC25A38, SHARPIN, ANGPTL3, NDUFV1, GAS1, WFS1, SLC15A3, CIZ1, PPIA, AGPAT1, ZC3H3, ZBTB32, RPL37, CCDC28B, SNRPA, EGF, CRABP1, PTGES, WDR48, SLC43A1, PLA2G10, UBXN6, GH1, PLAC1, PLIN2, SRSF8, VAPB, FOXC2, SHB, RYK, PHB2, FRZB, SNAPC2, ABCF1, TRAP1, YAF2, ZFAND1, PARL, UIMC1, RRP8, SEMA4C, IMPG2, CADPS, CKMT2, POLR2G, RGR, HP1BP3, TRAPPC6A, RUBCNL, TAS2R7, KDM1A, HSP90B1, ZNF33B, TPT1, RPL7A, COBL, ADCY2, VEGFA, SUPT5H, DPH5, CPLX2, SMAD3, COL5A2, CHD1L, KIF22, STUB1, CLDN3, CCT2, TOR3A, LETMD1, SMAD6, NOL4, CNGA3, MMD, ARFGAP1, ABCE1, CUTA, AKAP17A, VAV2, BABAM2, PABPC4, RPS27A, HOXA7, SMO, BCL2L10, MKNK2, RPL32, CALR, MEF2D, DEAF1, GRIK3, TXN2, SNTA1, NPM3, PCCB, EIF4B, SCN4A, UBA52, MZB1, TCTA, AOX1, BRD3OS, SORCS3, THG1L, TRIM46, LUC7L, HMGXB3, GPR3, MAP4K1, LMNB2, ANO10, PHKG2, ERF, WFDC1, ZIM2, NONO, DRD4, ZBTB5, TAF1C, ATAD5, THSD4, EIF2S3, GCDH, MECR, ZDHHC18, GABRP, AFM, HIVEP2, CABIN1, RBM38, SLITRK5, RGS17, DDB1, IST1, RPL4, PCDHGB6, SLC17A4, MAP7D1, CDC14B, ALDOC, GRIN2C, NASP, POLR2J, TREX1, SAE1, FER, KDSR, SORBS2, SCRN1, ESPL1, LAMP3, ZNF136, H1-2, PMCH, ZNF408, TOMM20, IFNA4, PITX3, CCND2, SLCO5A1, IMPDH2, CRYL1, CROCC, PDZRN3, SMAD7, ATAD3A, HOXD9, TAC1, CLDN14, TMBIM1, HMGA1, MTPAP, RTN1, ERCC2, GPR35, VN1R1, ZNF586, THOC2, SLC2A1, ACSM3, UBE2K, VAMP2, SLC35D2, MSH3, OMG, POLD2, NTAQ1, SOX4, KLRF1, TMSB15A, RMND5A

Column: 13075_2017_1263_MOESM1_ESM.xlsx-Lincs_Signatures-Unnamed_25
Genes (346): ALPK1, PDSS2, CEACAM8, DTYMK, SPINK1, RTP4, ALG3, DEFA4, PCIF1, SH3YL1, UPP1, TRIM26, NTSR1, SHTN1, MICAL3, MBOAT7, TTC9, PLAGL2, KIR2DL3, DGCR8, OLFM4, NADK, IFIT2, DNAJC15, CSF3R, NME8, BLVRA, P2RX7, CCR3, PSTPIP2, PTPRN2, PLEKHB1, PSMB9, TRIM14, SNX16, PRKDC, CCL8, OAS2, ERI3, FKBP15, CD8B, MPI, LIMK2, TECPR2, RNASE2, AURKA, FCER1A, CEACAM6, S100P, CREB5, TSPO, LILRA1, NFE2, SLC16A10, ITPA, ZC3H12A, SLC25A37, CYP27A1, PUS1, APOM, PLD1, CEACAM1, PKD2, CD1D, ORM1, IFIT5, P2RY13, ARG1, PRSS23, FLOT2, CYP4F3, VNN2, HPCAL1, CA1, MNDA, FOCAD, CAMP, RNF144A, IFT122, BID, ZMAT5, TNFRSF11A, GCNT1, RNASE1, OSTM1, IFIT1, IFI44, GM2A, LILRA2, SIGLEC1, ELANE, SLPI, CYB5R2, ERLIN2, TMEM140, FOXM1, SELENBP1, MMP25, F8, DESI1, ACSL1, LDLRAP1, CCND3, RGL1, IFIT3, MAL, TNNT1, SULT1A2, RPS6KA2, DMAC2L, BTNL8, THRA, GOLGA1, LGALS3BP, CEACAM3, MAFF, KIF11, MBOAT2, HNMT, ZBP1, NCF4, ADGRG3, LY6E, FLVCR2, DNAJC11, COQ7, WHR1, SNRNP25, LHPP, OAS3, OASL, ATP6V1C1, NDUFS7, IRAK3, SIGLEC5, CHST7, TCTN3, LAIR2, MYO10, HYAL3, RRM2, FFAR2, COCH, AIM2, PYGL, VWA5A, TALDO1, DET1, NAB2, RAB20, PCSK7, ALDH6A1, CA6, CBX4, UROD, KRT2, PIGF, SP110, NEDD9, SIGLEC7, COL9A2, CHI3L1, AURKB, TRAF3IP3, TLR5, BDH1, N4BP1, BLM, DUS4L, KRT23, ANXA3, SMAGP, CCRL2, NDUFB6, APBA2, COPS7A, PDIA5, G6PC3, KMO, IFNAR1, ENTPD1, PALLD, IFNGR2, SLC9A8, CLEC4E, MRPL24, TNFRSF17, KIR2DS4, ASB13, MMP8, SIRPG, SPSB1, SAG, SPINK2, RAB38, IRF1, PGAP2, XPO6, IFI6, IL13RA1, UBE2C, CTSG, ATP6V0A1, CPA3, EAF2, CAMKK2, CEACAM4, IFI35, ID1, RNF141, IL11RA, VNN1, ANKMY1, MMP9, C1RL, CUEDC2, AGL, HERC5, CELSR3, CORO2B, SLC66A1, LILRA5, TREX1, NAGK, LACTB2, FAM110B, HOXA1, IFI27, ZNF23, HSPA1L, XCL1, XAF1, SLC15A3, CD177, ETFB, PLEKHO2, MYL4, TMEM45A, CA4, QDPR, SNN, OAS1, IKBKE, DAB2, DPYSL4, SERPING1, DPEP2, UQCC1, ERICH1, SLC25A13, LCN2, IFIH1, LIN7A, MGAM, FRAT2, CXCL10, PRSS21, DDX60, UBE2L6, RIPK2, IL1R2, MMP1, NINJ2, VSIG4, FAM8A1, PDAP1, IL19, IMPA2, PGAP3, ALDH3A2, HERC6, FAH, PRKACA, STEAP4, DSC1, MSRB1, CTSH, MRS2, TBC1D22A, FRMD4B, TBC1D30, MEGF9, RNASE3, TCN1, IFI44L, MT2A, CDC42EP2, PLPP3, CRISP3, CD24, SLC67A1, AZU1, PGLYRP1, CCNJL, BSCL2, KPTN, MS4A4A, MX2, SAMD4A, TRAFD1, GBP1, MME, LGALS9, RSAD2, TNFSF10, NECAB2, HSDL2, MS4A3, BPI, ADPRH, GSDME, STX3, CD163, EGR2, CLN6, JUP, ARHGEF10, ACP3, IFNG, TXK, SRD5A1, MX1, ISG15, ASF1B, MTHFD2L, NOSIP, FCGR3B, HAL, SORT1, RIGI, NFE2L3, LARS2, EPHX2, TTLL4, G6PD, MPO, PON2, CPPED1, BEX1, TNFRSF10C, NMI, NQO1, LTB4R, ALOX5, MVP, MANSC1

Column: 13075_2017_1263_MOESM1_ESM.xlsx-Lincs_Signatures-Unnamed_26
Genes (294): PIWIL1, MORC1, STATH, CLSTN2, MBL2, GNAO1, ZNF536, TEX12, CXCR6, KCNK1, GJA8, DAAM1, KITLG, FGF20, PGR, BACH2, CD8A, TNFSF18, CLPS, KCNMA1, SOX9, TBX3, OXTR, COL11A1, TENT5C, PRDM5, SULT1E1, RELN, SLC27A6, APBA1, CYP3A43, ODAM, FOXA1, NRXN1, SEMA3E, FAT1, EGFL7, RND3, DIAPH3, DNAH3, MSX1, RAB27B, MTARC2, THSD4, COL5A1, SCGB2A1, SLC22A2, CYLC2, ZNF257, RBMS3, FGF13, NPHP1, GPR22, IL1RAPL1, NDP, SLC1A6, DGKB, KCNJ13, NNAT, CNTN6, NRG1, DNAI4, PID1, CDH19, ETV1, APOC4, SYCP1, SYCP2, PYROXD1, GSTCD, WNT5A, KCNJ5, PROS1, POU3F2, FGF2, MYEF2, SLC13A4, TRPC3, GABRA4, OVOL2, LECT2, KPNA5, CLUL1, TMEM47, ATRNL1, MFAP3L, CP, MAPT, ID4, PAK3, PURG, GRB14, ELAVL2, PHEX, VEGFD, PPFIBP1, TPTE, TSHB, CYLC1, HUNK, ENOX1, COL3A1, TP53AIP1, RUNDC3B, FABP2, GABARAPL1, FST, XPNPEP3, FBXL18, KIF18A, AMPD1, SMR3B, PAPPA2, PSG6, DNAH7, NCR2, TBX5, ZNF287, A1CF, ZNF385D, MGAT4C, ALPP, CLDN8, DUSP10, MAP3K13, SHOX2, FGL1, FOXG1, EHF, CALD1, GPM6B, OMG, SCEL, NTM, PLOD2, PCDH17, GAN, PIK3C2G, SERPINF1, ACSM5, RAG1, POLR3G, SCML2, PRUNE2, AUTS2, DCT, FOLR3, NR0B1, THBS2, SCN2A, TSPAN6, ALB, NPR3, XRCC2, ADGRL3, BRDT, ABCB1, RUNX1T1, STEAP1, UNC13A, SKIL, CYP3A7, ZNF556, TAC1, SOBP, MNS1, PLEKHA5, PDE1A, NDST3, LPAR4, DAZL, ASPM, SLC4A4, FASLG, MMD, ATP1B4, LAD1, MAGED2, KRT5, PAGE4, EPHA3, CCDC33, MYO3A, RARB, CSRNP3, F7, MAB21L2, NAV3, GRHL2, MS4A5, MYH7, NR2F2, STXBP5L, ADCY10, CDK5R1, CCDC15, PLSCR2, ERBB4, FPR3, CTNNA3, CCL16, KLHL1, CADPS2, SIX3, TTPA, NLGN1, MERTK, ADSS2, MYO6, ADCY2, HNF4G, HDGFL3, SYTL2, TFCP2L1, DOK5, HTN3, SPTLC3, MOBP, AGBL3, SPOCK3, F2R, ADAM22, NR2E1, L1TD1, GRM5, OTOR, ELAVL3, IBSP, CACNB4, NHLH2, ZNF117, APOBEC3G, NCAPG, ATXN3L, IL5, CARMIL1, SGCD, SERPINA10, BMP5, CLCA4, ANK2, PRKCI, OMD, CLGN, ERN2, GRIA3, PASK, PMP2, SOX11, SLC17A6, TLR3, EXOG, SATB2, CLCA1, TMEM59L, JAM2, PEG3, FGF7, SEC22B, SPRY1, GPM6A, FBXL7, ESRRG, TJP1, NXPE4, DNAI7, POSTN, DLG5, FMO2, MAPK8, STC1, SEMA6D, POF1B, PTN, CDH2, NTRK3, MKRN3, PAPPA, MID1, ADAMTS5, NALF1, RNF2, HOXC10, GJA1, TOX3, SNCAIP, IL2, BDNF, EPPIN, CADM1, FGF12, LRRC17, GULP1, LUZP2

Column: 13075_2017_1263_MOESM1_ESM.xlsx-Lincs_Signatures-Unnamed_27
Genes (333): GCH1, HSPA1A, CHMP5, MON1B, ALAS1, CXCL11, PRAF2, HESX1, ENPP4, IRF7, ZBTB7B, ATG2B, HSPH1, SERPING1, SCO2, OAS1, SMARCAL1, OASL, RNF8, AIM2, ERMP1, CREM, MT1F, CITED1, PSMB9, OAS3, ATP8B2, BDKRB2, ADAM10, ANXA3, MR1, GAS6, MYBPC1, TRMT1L, RPS6KC1, PUS7L, IFITM2, TDRD7, UBE2L6, SAR1B, STAT1, ZBP1, ATP13A1, EIF2AK2, DDO, NAT1, MT2A, PANX1, HERC5, NKG7, GBP2, MNAT1, RIPOR2, VRK2, MX1, XAF1, ETV7, KLF2, OPTN, IFI27, TAP1, TYMP, NDC80, HTR2A, CDC37L1, C1QB, NAPA, CD24, KCNJ2, LTF, PARP12, CNP, DYSF, GZMH, LGALS3BP, HSPB1, RNASEL, BLVRA, TSG101, SLC17A5, CCL2, CSTF2T, MX2, GTF2E1, MT1X, UAP1L1, PRR7, GZMA, SIGLEC1, KCNJ6, METTL16, APOL6, IFNGR2, CEACAM8, BST2, OTOF, MRFAP1L1, LCK, LAP3, PRIM1, CYTH1, GLUL, OS9, IFI44L, FFAR2, ATP6V1H, TRIM21, GIMAP4, N4BP1, LIMK2, SPATS2L, CCL4, GLS, ZIC4, ISG20, MSMO1, ITGB7, BET1, NSF, TRIM22, STAP1, TARDBP, SAMD9, CCND3, MOB1A, DYNLT1, MT1H, TCN2, SP140, IFITM3, CXCL10, LGALS9, SRP54, G6PC1, ALDH18A1, GTF2B, PEX6, EMP3, IFIT1, TAF13, CBR1, ATXN7, SPR, CD63, ISG15, RMI1, APOL2, DRAP1, INSIG2, RGL1, FLNB, ANKRD28, TNFAIP6, STARD8, GPNMB, CYB5A, CST7, AMIGO2, C1QA, ACOX2, DSP, APLP2, ATP8B4, CAMP, DOT1L, LGMN, SP110, NUCB1, GBP1, IFIT5, KIRREL1, PLAAT4, RNF185, KDM5A, FSTL3, FRAT2, SLC12A8, NFE2, ACTR8, GPR137, NDUFAF1, STAT5A, APOL1, MYOM2, IGF2BP3, TNFRSF25, DIPK1A, ATP6V0C, ST8SIA4, FCGR1A, RNASE3, SQOR, MCF2, MYOF, ETNK1, HOXA10, GMPR, SLPI, RIGI, TRAFD1, IFI6, PRF1, KCTD14, NT5C2, DNAJA1, C2, FKBP5, GOLT1B, DLG5, GTPBP4, STOM, GPD2, OAS2, PARP11, STAT4, UPP1, IFIH1, ACSL1, ALX4, IFI35, ELANE, TMEM140, H1-0, TOR1B, PRR13, SLC16A3, RASGRP3, RTP4, IL1RN, DEFA4, SORT1, PSMB8, PTPN7, SPTLC2, ADAR, CRNKL1, CUL3, PIK3C2B, DHX58, MGAT4A, SWAP70, CD69, ZDHHC6, CLU, PLSCR1, BUB1B, RSAD2, BLNK, CRISP3, GCNT1, GCLM, PSME2, IFI16, CASK, RAD51B, SCCPDH, TBK1, FPR3, RNASE2, KIF1C, SLC31A2, GTPBP1, HEG1, ZCCHC2, CTSA, ACVRL1, TENT5C, CD180, BFSP2, PIP4K2C, DDX60, TUBA8, ERO1A, CCR5, SSB, FOXM1, KMO, MS4A4A, CCL8, E2F8, PML, EMP1, FIBP, LAMP3, KIF21B, NGB, IFI44, ARHGAP25, ANXA4, MFAP1, NMI, TARP, IFIT3, RHOB, IFITM1, IL18RAP, SLCO4A1, GIMAP6, IL21R, ELMO2, H2AC18, PDIA6, MXD1, SLCO5A1, NFE2L1, CDC73, PLA2G4A, PRKCQ, LFNG, ST3GAL5, H2BC21, SCNN1B, WARS1, OLFM4, ADAMTSL4, CD38, FPR2, FXYD6, USP18, LHFPL2, IFIT2, JAK2, CUL1, EHD4, GPR18, PLAC8, TMEM45A, CNIH4, SLC1A3, RRM2, LY6E, KLHL11, BEX3

Column: 13075_2017_1263_MOESM1_ESM.xlsx-Lincs_Signatures-Unnamed_28
Genes (341): ERC2, BHMT2, RPL6, MAP3K14, POMZP3, RPS20, KRT14, PRKRA, RPL23, PDCD1, ZNF266, ARL3, RPS4X, MEIS2, LRP2BP, PTPRF, CUL5, RPS9, IPO5, RAB4A, WDR11, NUP54, RUNDC3B, TMEM80, CD1D, TSKU, TGFBI, PRDX2, ANP32B, MDN1, MGAT4C, CAMK1D, SEZ6L, RPSA, NIT1, CERK, TRHDE, DELE1, SIAH1, RPL9, ALOX15, PABPC4, CCDC87, KNG1, TRPM4, ADGRE3, KBTBD11, CD1C, RPL29, PLTP, HDAC11, CLCNKB, BAAT, ITGAE, EIF3F, ENPP1, ALDH1B1, S100A14, POFUT2, FAM90A1, SKI, ZNF652, NR3C2, SETD6, NAP1L1, DEPTOR, PABPC3, ING2, SS18L2, RPL24, RPL26, PEMT, RPS10, CALCA, ZNF117, NR1D2, CDH15, RPL15, ID3, TSPAN1, EIF3M, SSR1, NUCKS1, ZXDC, PNN, IRF4, CDH16, WWC2, S100A8, CTSK, SYNC, CD83, PUS7, ALDH1L1, ANKRD40CL, KLF11, ENDOU, RPL38, EIF2D, PHC2, AFF2, ZNF12, DDX27, SCN1B, HHLA2, MBTD1, IL36G, AGTPBP1, TRDN, OR6A2, TTC3, RPS8, UNG, SEC11A, HNRNPA1, RPL13, CHGA, RPS16, XYLT1, FAM120C, CD93, HTRA1, SERHL2, TP53AIP1, HYAL4, TPT1, LYST, EIF3H, CYP7A1, NTF3, ANXA9, LAMC3, FOXP3, BRPF1, TOMM20, BTG1, TBL1X, COX4I1, PAPSS2, ALOX12B, THAP3, POMC, KLKB1, RBM4, MICAL2, ANGPTL4, PTEN, PCBP2, SLC22A8, RPL7A, PABPC1, CD4, RPS17, CTF1, ADGRL2, NOL12, RPS27A, RPH3A, SORL1, SNRPN, APBA1, SPATA6, FCER1A, CRTAP, UCN, SPEG, PID1, CDK19, RPS24, TCHH, AP3S2, BTF3, KLF13, GIT2, SENP6, SLC29A3, ENTREP2, PCSK5, RPLP0, PHLDA2, LTA4H, BOK, ADGRA3, APLP1, RPL31, HERC1, PPM1F, SH3YL1, PMP22, CCT6A, NEFL, ITGB3BP, ZKSCAN1, EGLN1, RFXAP, SPAG8, VASH2, REV1, EIF3L, SLC6A14, MSI1, LRP1B, AKR1B10, RTN1, GNRH2, CBX7, LGR4, CAMLG, TRPA1, BCAT1, RPL27A, PRRX2, SEC61A2, NENF, L1CAM, SMURF2, ZNF395, NACA, LZTFL1, RPL4, NCAPH2, PDE8B, GFRA2, ARHGEF6, NPHS1, APOBEC2, ZNF611, SERPINB4, RPS5, RPL36A, CA9, CACNA1I, CHRM2, TPRKB, PCDHA2, CMKLR2, RPL17, KRT10, CSRP3, FOXO1, PLAGL1, APEX1, GPR176, NCAPD3, MXD4, RPS2, PCYOX1, EEF1B2, CDH12, CASR, RPL10A, GATA6, ANKRD36, TACR1, RALGPS1, DMBT1, GLG1, FOXRED2, FOXO3, RPL22, SCGB1D2, EEF2, SGPL1, NDUFA2, SEC14L1, FBXW12, ZNF562, CACNA2D3, RAB40C, RPS6KA5, GRIA1, SNPH, MEGF6, CYP2J2, RCOR3, RASA4, CCNB1IP1, KIN, SIT1, INSL6, TNFSF15, CLEC1A, ZHX3, NME1, OLFM1, ADAMTS5, UBE2D1, JAG2, RPL5, NPY2R, RPL37, SRSF11, AKAP9, RPL10L, ZBTB20, PLA2G5, GNL3L, ARHGEF9, SOS2, OXA1L, IL23A, RPGRIP1, UBE2I, ZNF185, ZSCAN12, SATB1, OPRM1, EML1, KIAA0408, WNT11, HOXD11, DOCK5, KRT4, EDEM1, NUBP2, MIS18BP1, EEF1D, RPL34, PLA2G6, AMPD3, OTOR, MAPK4, RPS23, CD44, POSTN, CD302, EIF4B, RPS26, PAWR, TFRC, SLC28A3, SOX4, TFAM, SPTBN4, MZF1, PALLD, DIP2A, DES, EIF4EBP1, RPL19, HSF2

Column: 13075_2017_1263_MOESM1_ESM.xlsx-Lincs_Signatures-Unnamed_29
Genes (327): EVI2B, RELN, LMO4, OAS1, ERP44, ERBB4, SHOC2, UBE2L6, GABRA4, TNFAIP6, ISG15, TCIRG1, SH3GL3, KPTN, TBC1D8B, CLEC2B, IFIT2, WASHC4, FBXL5, ETV7, SIGLEC15, SPC25, RAP2C, SPI1, STK17B, SNAP25, SLC5A12, TRIB1, LEP, BIRC2, MFSD11, RRAGD, NRXN1, SALL1, RARA, TDRD7, CHMP5, CYSLTR1, IFIT3, NXT2, LY6E, LGALS9, APOBEC3A, DHRS9, JUNB, NRBF2, BCL2A1, CHPF2, H2AC16, SHOX, DLX6, GALNT14, TBK1, G0S2, MARCHF5, GBP2, AFTPH, RPF1, FAM186A, GLRX, RIGI, CACNA1E, ZCCHC2, CAPZA2, SQLE, H4C5, VASP, LILRB2, STC1, RBCK1, CLEC4A, STAT1, LAMP3, RSAD2, PAK1, CD164, LECT2, UBE2J1, IFITM2, RHOT1, AGRN, EIF2AK2, GBP1, EFHD2, CHSY1, NHLH2, SAMD9, ARPC1A, OAS3, SLC2A3, H3-3B, CEACAM1, MCL1, TTBK2, IL1RN, GNAI3, CHMP2B, SAT1, EPHA3, POU4F2, MVP, CEBPB, RMI1, HHEX, GAN, ACSM5, EVI2A, NDUFB3, TRIM21, STX11, S100A8, ST8SIA4, DES, SIGLEC1, LAMB4, PPFIBP1, AZI2, FAP, ELF1, SLFN12, PRKCE, FOS, ZBP1, AIM2, LGALS8, LYRM1, SP100, LY96, MOB4, NADK, MAGI1, DDAH2, TAP1, OAS2, TREX1, KLF6, IGF1, MYO10, CLGN, DYNLT1, GAGE1, BTN2A1, LMNB1, ADAM18, IRF7, SPCS3, LYN, TNFSF10, FST, ZFC3H1, DCP2, ADAR, SPTLC2, SRBD1, DR1, CYP1A2, TRIM22, MX2, CNTLN, TSEN34, SOCS3, PMAIP1, MX1, IFI6, MYNN, XAF1, PTP4A1, OSTF1, TRIM25, SDF2, ACOT9, FOXG1, KCNJ16, SNX10, TOR1B, FAM8A1, IFITM3, TRAFD1, FCER1G, RAB8B, GRB2, CITED2, COPS5, FTH1, SCN3B, RGS19, SP110, H4C1, CTSZ, LILRB1, IFIT1, MMADHC, TAP2, PIAS1, ACAP2, ARHGAP29, TOM1, NMI, OS9, CLDN8, NPAS3, ZFP36, FGF5, HESX1, TNFAIP3, CACNB4, IFI35, ACAA1, HGF, DDIT3, SPOCK3, TRIM38, MCF2, SPATS2L, SERPING1, PLSCR1, S100A11, STAT3, CD58, FAT1, GPR27, SOX9, IFIH1, PAK3, METAP2, ADAMDEC1, FCGR1A, TMEM50A, MOB1A, OSBPL11, ADAM10, DDX60, H2BC5, RB1CC1, NFIL3, HAPLN1, SIKE1, TLR1, SQOR, CPEB3, CTBP2, YAF2, UPP1, UBE2A, TOR1A, ZC3H7B, OASL, ATG3, WIPF1, CIRSR, SLC35F5, IFI44L, SHOX2, PLSCR4, MTRF1L, SEC22B, HERC5, CLEC7A, PLAUR, DUSP1, EDEM2, UBA7, SCO2, ADM, RNF13, DENND5A, VCPIP1, KIAA0040, MARCKS, GNG5, PANK2, IL21, CASP5, DCLK1, ISG20, NAGK, TLL2, PRKAG2, CASP1, MBD2, H2AC18, IRF2, MAPK3, PCDH11Y, SECTM1, PSME3IP1, NOP10, S100A9, HNRNPH2, RNF19B, CKLF, PRRG4, SYCP1, USP18, PMP2, TPTE, TBCC, TXN, HSBP1, RHBDF2, SLC17A6, PARP12, GADD45B, FAS, PIGT, DHX58, IER2, IFIT5, TWIST1, IFI16, B2M, TIMM8A, SELL, IFI44, RTP4, IFITM1, TJP1, PHIP, SPTLC3, CCR1, TYMP, CDK14, NDST3, MYD88, LILRA5, LMO2, SKP2

Column: 13075_2017_1263_MOESM1_ESM.xlsx-Lincs_Signatures-Unnamed_30
Genes (320): RPL8, ZFP2, MARF1, OAZ1, SNRK, HAGH, ADD1, SUPT4H1, MRPS27, EIF3H, FLCN, FRMD4A, TASOR2, LILRA4, YBX1, ARHGAP32, YES1, KPNA6, RBM15, NUP54, CDC34, ATM, SLC14A1, HBQ1, GYPB, THRAP3, ADIPOR1, FBL, RPL37, CUX2, BCL2L1, WDR59, TMEM63A, RAD23A, MACF1, ZMIZ1, SYNE3, MBNL3, OSBP2, CYCS, ADGRL1, SRRD, MGA, HIF1AN, LYL1, MARCHF8, UBXN6, BABAM1, PSME4, HSP90AB1, PDZK1IP1, LPP, CARM1, ZNF33B, CDC27, CCDC91, MID2, GUK1, EIF4B, MRC2, FHOD3, ENTPD5, LRCH1, CNPPD1, RPS5, SPTA1, BACH2, TUT4, BNIP3L, FOXO3, KRT1, TACR1, POLR1E, RPS27, FIS1, RIMS3, PSMB7, TRIM58, MYH10, MICAL2, DMAC2L, TGM2, UBE2O, KLF12, FKBP1B, HDGF, FECH, PRKD3, MKRN1, EIF5, KLHL36, USP12, PIP4K2A, SMARCA2, NAA15, SALL2, HMBS, EEF2, MAP2K5, JRK, PIKFYVE, ZHX2, OPTN, ARHGEF18, TSPAN5, NEK1, NUDT4, CYRIB, P3H2, PRDX6, SIK2, LRBA, WASF2, PRRC2C, TAF15, TRAF3IP2, GYPA, MXI1, SLC35A3, F2RL2, EIF3K, EPM2A, AHSP, RPIA, HNRNPM, WDR82, GLRX5, FNBP1, TUBD1, SH3PXD2A, EPB42, TGFBR1, FUBP3, EIF4EBP2, LSS, GNA12, RGS10, FAM117A, TFIP11, NOP53, EIF3F, RNF10, HNRNPA3, FKBP8, TMOD1, EEF1G, GOLGA4, TTC39A, YOD1, GSPT1, VPS37A, ZER1, ADNP, RPS3, RPA2, SERF2, TAL1, MYL4, NPRL3, RPL4, ATAD5, ZNF609, LRCH3, SERBP1, SEPHS1, CHORDC1, AP2M1, TRAK2, MAPRE2, MARCHF6, XPA, ESPN, TRIM10, POLL, CUL4A, AAK1, NBEA, SPOCK2, SSBP3, DCAF6, CCNC, IBA57, TESC, KCNA5, PIEZO1, DNASE1L3, PIGC, RBM6, WDR37, RBM38, HTR2B, ATP5MF, RBM14, RANBP10, KANK2, INPP4A, SLC4A1, BAG1, AQP1, SESN1, SHARPIN, ANKRD36, NUP43, NGRN, ITPKB, DNAJA4, AKR1B1, COX17, NEDD4L, CCDC15, HERC1, PLVAP, SYNE1, PTEN, SLC5A3, GMPR, EEF1D, RPL35A, FEZ1, ST6GALNAC4, TRAPPC10, PALS1, RPS24, PLEK2, SLC6A8, ARRB1, YY1AP1, HBD, GATA1, EIF3L, NOL12, RUNDC3A, PCYOX1, RPL13, DYNC2I1, SEPTIN9, WDR45, KEL, ANKRD46, DCUN1D1, DBNDD1, TSEN2, ASCC2, IGF2BP2, YIPF2, HBZ, CELF1, STRN, PURA, EPB41, DNAJB2, THNSL1, ANP32B, SLC48A1, RNF115, CSPP1, UBA52, AKAP11, ESRP2, ALAS2, CDC37L1, SYNE2, ZNF236, RABGAP1L, UPF3B, BLVRB, KRIT1, KLF1, DDI2, GFUS, TENT5C, ID3, WNK1, RNF123, CTSE, FBXO7, MAP4K5, TNS1, SPECC1L, RPS23, ALDH5A1, TTN, COPS3, GYPC, RIOK3, NARS2, ZNF14, PTDSS1, UTP20, SPTB, CCNI, SELENBP1, ATP6V0C, RAB22A, CAPN5, PDCD6, ANK1, ASB1, EIF3D, CIZ1, EIF2AK1, CAPRIN2, CCND3, TM9SF3, ZC3H11A, EIF3B, TRIM13, ARHGEF7, BAG6, GRAP, ZNF451, UBB, SNCA, PSMF1, RPL7, BRD4, ANKH, BPTF, EIF3G, DPM2
